Paper: PMC12664235
Source: Rummagene, which extracts columns of genes from supplementary tables. Genes are given as human symbols even where the study used another organism, and not in the table's order.

Column: 13018_2025_6404_MOESM6_ESM.docx-0-Gene
Genes (8): RUNX2, GPX4, ALOX5, TFR2, FTH1, COL1A1, BGLAP, SP7
